Source: Rummagene, which extracts columns of genes from supplementary tables. Genes are given as human symbols even where the study used another organism, and not in the table's order.

Genes (8): ATP5PF, F10, F2, F3, F5, F7, F8, F9
Column: main.nxml-Table_4-Factor; main.nxml-Table_5-Variables; main.nxml-Table_6-Variables; main.nxml-Table_7-Variables; main.nxml-Table_8-Factor; and 3 more

Paper: PMC10987921
